Paper: PMC9791601
Source: Rummagene, which extracts columns of genes from supplementary tables. Genes are given as human symbols even where the study used another organism, and not in the table's order.

Column: mmc3.xlsx-Table_S1-Unnamed_6
Caption: Supplementary data 3
Genes (33): SNRPA, CDH1, EPRS1, ILK, NPM1, PRKCI, DDX27, ACTN4, WDR12, TRIM3, PARD6B, VIM, JAM2, ITGA2B, CTNNB1, GAPDH, FHL5, PTPN11, SF3B2, KPNA2, TLN1, SF3B5, HOOK1, NUCLEOLIN, STRAP, ATP1B1, SAP18, TTR, PARVA, AQP4, ITGB1, ACIN1, RBP4

Column: mmc3.xlsx-Table_S2-Unnamed_1
Caption: Supplementary data 3
Genes (25): MRPS35, MPDZ, TRIM3, LIMS1, RPS16, TUBGCP3, FHL2, SNRPA, TRAPPC2L, PLCB1, BUD31, HTATSF1, FAF2, CBX8, TLN1, MCC, COPS6, LUC7L3, SAP18, SERPIND1, COBLL1, FHL5, VIM, BZW1, TUBGCP4

Column: mmc3.xlsx-Table_S3-Unnamed_6
Caption: Supplementary data 3
Genes (35): ITGA2B, ASF1A, ITGB1, TLN1, VPS39, PLOD2, NFKBIE, REL, NAA15, RASA1, PHKB, ITGA5, PARK7, PDXK, FKBP10, FHL5, GNAQ, RHOA, HOOK1, CAPN1, CDK2, FADD, POLB, CASP8, CAV1, PHKA1, IPO4, PFN1, GNA11, XRCC6, APBB1IP, KHDRBS1, CDKN1B, SNCA, HSP90AB1

Column: mmc3.xlsx-Table_S4-Unnamed_1
Caption: Supplementary data 3
Genes (27): MCM4, REL, IGBP1, HAT1, MRPL24, FHL2, SPTAN1, ITGA5, ABCB1, KHDRBS1, BCCIP, XRCC6, PAPOLA, MED27, LAMA3, PLOD2, PFDN6, ARFIP2, EED, TJP1, RPP40, HOOK1, HSPD1, NEU1, IPO4, HSPA5, HNRNPF

Column: mmc3.xlsx-Table_S5-Unnamed_6
Caption: Supplementary data 3
Genes (34): MAT1A, KPNA1, LARP1, ITGB1, AKAP1, ITGA6, TIMM50, CCDC93, ILK, GSK3B, EGLN1, ATP2A2, OS9, PRKAA1, MAT2B, BSG, GCLM, PABPC1, ITGB4, ST3GAL6, TOMM22, APH1A, GCLC, PRKAR2A, COG5, CCDC22, EGFR, AKAP13, COG7, NME1, PRKAR2B, PKN1, HSP90AA1, MAPK14

Column: mmc3.xlsx-Table_S6-Unnamed_1
Caption: Supplementary data 3
Genes (24): MRPL40, EGLN1, FKBP8, DDX1, CCDC22, HSP90AB1, SUB1, SQSTM1, MAT1A, ENAH, ITGA6, TIMM50, COG7, MAPK14, MRPS18A, ITGA9, APH1A, CENPB, PRKAR2B, EMD, COG5, GCLM, THOC1, PABPC1

Column: mmc3.xlsx-Table_S9-Unnamed_1
Caption: Supplementary data 3
Genes (140): PHKA1, CDH1, FHL5, ADAM9, TBL1XR1, COBLL1, RPS12, TUBGCP3, RPL10A, RPS27A, SF3B2, MPDZ, BZW1, PRKAR2B, RARS1, SERPIND1, TUBGCP4, TLN1, TUBGCP2, RPL35A, PARVB, SCAMP3, FGB, VBP1, EIF4G1, PABPC1, ANXA2, SORBS3, FHL1, RBM25, TTR, APOA1, SUMO1, RPS11, ZEB2, RBP4, POLR2H, SRP14, SF3B5, P4HB, PARD6B, PALS1, HOOK1, LSM6, MIA3, SNCA, SPG11, BUD31, PARN, LUC7L3, ADD2, SORBS1, PAK1, MAPKAP1, FERMT2, WDR19, RPL30, TCERG1, FAF2, TGFBR2, FGA, TJP1, GIT1, COPS6, MFAP1, SRSF6, TRAPPC2L, APC, SUB1, PIK3R1, CAV1, SRRM2, HTATSF1, PLCB1, RPS4X, JAM2, LIMS1, AHNAK, RPLP0, EPRS1, AQP4, MRPS35, COMMD10, HSPA5, FHL3, SNRPD2, STAU1, RPS16, CAPRIN1, SMNDC1, EIF4A3, SEC23IP, PFDN6, SPTAN1, SRSF7, ATP1B1, SEC13, CBX8, SNRPA, VPS16, VPS11, MCC, LAMB2, ARL1, TAF15, VIM, ACTN4, SAP18, ADAR, AIMP1, KCTD12, COMMD9, ILK, DAG1, PRKCZ, STK39, CDH5, ARRB2, COPS7A, WDR12, CCDC22, SNRPA1, THOC1, NHERF2, FHL2, COPS8, SNRPB2, IFT122, TRIM3, VPS39, MED8, RPL11, CPSF6, NUCLEOLIN, TRAPPC4, PPM1G, EEF2, APPL1, SF3A2, TUBG1

Column: mmc3.xlsx-Table_S9-Unnamed_5
Caption: Supplementary data 3
Genes (162): LAMA4, TLN1, ITGA2B, TRAPPC3, GTF2I, MED27, CBX8, CDK2, MCC, GAPDH, PHKB, MPO, RPP30, DIS3, PALS1, EIF3M, MMP9, PAPOLA, GNA11, ARFIP2, NEU1, ORC3, SUB1, ERBB2, ARL1, CHD8, UBE2N, SLC2A1, HSPA5, HNRNPK, AHNAK, NFKBIE, SCYL2, PFN1, BCCIP, MET, IMP4, SEL1L, PFDN6, MRPS15, DNAJC8, DDX3X, IFT27, SEPHS2, HNRNPF, CP, KDR, PAK1, ANP32A, NUCLEOLIN, XRCC4, VAMP3, RXRB, PPIE, RPAP1, CTSA, P4HA1, SRSF2, HSP90B1, SND1, PARN, TUBA4A, ATG16L1, IFT25, VCAM1, TJP1, FHL5, LSM1, ABCB1, PDXK, MCM4, MALT1, CASP8, LAMC1, HAT1, REL, HNRNPUL1, CAND1, PDIA3, MPDZ, TRAPPC4, MCM6, KHDRBS1, HDAC6, LAGE3, RPN2, TUBB1, SORBS3, UPF3B, STK39, XRCC6, JAM2, VRK1, DRAP1, EED, GTF2E1, HOOK1, PABPC1, AKT1, NOP56, IPO4, PIAS1, ACAD8, MRPS30, LAMA3, TIMM17B, AP1M2, CAPRIN1, GNB2, BZW1, PIGK, RPL38, FAF2, LIG4, SPTAN1, ANP32B, PARK7, EXOSC1, PLOD2, GTF2B, HEXIM1, FHL2, RAN, TOP2A, RPP40, RBM28, PHC2, SHARPIN, ERCC1, KPNA2, P4HB, PREB, CHMP2B, NFKBIB, PLCB1, MRPL11, PWP1, SETDB1, GALNS, RPS9, RPS11, HNRNPD, MRPS22, GNAQ, CAV1, TPRKB, AP3D1, SERPIND1, SEC23IP, POLR2I, SEPHS1, VDAC1, MCM2, MAGT1, LSM7, ITGA5, ERCC2, EIF2S1, EEF2, POLB, HSPD1, IGBP1
